Gene lists read by software from the paper's tables and supplementary files (Rummagene). Names were converted to human gene symbols, whatever the organism studied; row order is not kept.

Genes (46): ABCA13 ADAM12 ADGRL3 ADGRL4 ARL15 CDKN2AIP COLEC12 CPEB1 CUL1 FAAH FADS2 FBXO27 FOCAD FRG2C FSTL5 GDPD4 GPR151 HCN1 HCN4 IQGAP1 KLHL1 LAMA4 MACROD2 MALRD1 MAML3 NSUN4 PDE6C PDXDC1 PHTF2 PNOC PTGES3 PTPRE PYROXD2 RPF2 RXRA SEC23IP SLC13A5 SLC25A5 SLC40A1 SYT14 TMEM209 TNFSF9 UMAD1 WASHC2C ZNF346 ZNF678
Column: ALZ-21-e70898-s002.xlsx-Table_1-Unnamed_7

Genes (218): ACTN1 ACTRT2 ADAMTS6 ADARB1 ADGRL4 ADRA2C AGPAT4 AMPD3 ANKRD11 AOC1 APBA1 ARSJ ATF7IP ATP2C2 B3GNT2 BIRC2 BNIP3 BTBD2 CAMK1D CAPN13 CAPN8 CBX8 CCDC33 CCT8L2 CD247 CDH11 CDH20 CDH6 CDH7 CEP128 CFAP46 CIITA CLINT1 CNTN5 CNTNAP3 COL4A1 COX7B2 CRACD CRIM1 CRISPLD1 CRYL1 CSMD1 CWC15 DAPP1 DHDH DMD DNAL4 DOCK1 DOK2 DTNBP1 DTX2 DUSP4 DYRK1A EBF2 EFCAB6 EFEMP1 EGFLAM ENOX1 ENPEP ENPP1 ENTREP2 ERO1B ETDB ETV1 EYS F13A1 FAAH FAM180A FAM222A FGFR2 FLT1 GALNT5 GFRA2 GLDC GLI3 GLRX3 GLT1D1 GNAO1 GNAS GOLGA6A GOLGA8H GOLGA8J GRAMD1C HCN1 HEPH HLA-DQA2 HLF HMGB3 IGSF9 IL1RAPL2 ITGA11 ITGA9 KCNG1 KCNJ3 KNG1 LAMA4 LCLAT1 LDLRAD4 LILRA2 LMX1B LYZL1 MACIR MAP7 MDFIC2 MDGA2 MGMT MLPH MN1 MOCS1 MSX2 MYO10 NACC2 NAIF1 NALF1 NALF2 NAV2 NBEA NBL1 NELL1 NFASC NLRP7 NOAZFP NSUN4 NUDT7 NXPH1 OCA2 OPCML OR7C2 PAPOLA PARP11 PCDH1 PCDH15 PCLO PCSK4 PCSK5 PCSK6 PDE10A PDXDC1 PFKFB3 PLPP1 PLXDC2 PLXNA1 PMP22 PNOC POLR1A POTEG PPARGC1A PPP1R12B PRDM16 PRKAG2 PRR14L PRR5 PSD3 PTGES3 PTGS1 PTPRE PYROXD2 RAB37 RARB RASGEF1B RBBP6 RCC2 RCSD1 RHBDD1 RIN2 RNASE3 RNASE9 RNF175 RUNX1 SACK1B SARDH SCG2 SDK1 SEC23IP SERPINB5 SESN2 SGCD SLC12A8 SLC13A3 SLC24A4 SLC25A34 SLC25A37 SLC2A7 SLC35F1 SLC38A8 SLIT3 SORBS2 SOS1 SPACA1 SPATA31C2 SPRED2 SRPX STEAP4 SYNE3 TCERG1L TCF7L2 TENM3 TMEM141 TMPRSS2 TMTC1 TOX TPCN1 TRAPPC9 TRPM2 TRPS1 UBE2E3 UBE2H UBE2U ULK4 USP42 VPREB1 WWOX XRCC2 YES1 ZFAND5 ZNF518B ZNF624 ZNF678
Column: ALZ-21-e70898-s002.xlsx-Table_2-Unnamed_7

Genes (339): ABCA13 ABCG2 ABHD2 ABLIM2 ABR ACCSL ACTL7B ADAMTS5 ADAMTS6 ADCK1 ADGRA1 AGPAT5 AGTR2 AKAP6 ANO1 ANOS1 ARAP3 ARHGEF28 ARL4C ASIC2 ATP13A1 AUTS2 B3GALNT2 BCAS3 BCL6 BECN2 BOD1L1 BPIFB4 BRINP1 C10orf90 C1orf52 C1orf94 C20orf173 CACNA1A CADPS CASZ1 CBLB CBLN2 CCDC85A CCL24 CCT6B CDC42BPA CDH13 CDH4 CDIN1 CDK15 CFAP96 CHST11 CHSY3 CLCN5 CNTN4 CNTN5 CNTNAP3 CNTNAP3B COL22A1 CPED1 CPHXL CPO CPT1A CPVL CRBN CTBP2 CWH43 CYP4F11 DACH2 DEFA6 DEFB4A DIAPH2 DIAPH3 DIPK2B DLGAP1 DLX3 DMD DNAH2 DNM3 DOCK8 DOK5 DRC1 DSCAM DTWD1 DUSP21 DYRK2 ECT2L EHD3 EIF2AK4 EIF4E3 ELF5 ERC2 ETV1 ETV6 F13A1 FAAH FAH FAM20C FANK1 FAT3 FGD3 FGF1 FGF18 FLT1 FMO4 FOXD4L5 FOXN3 FOXQ1 FYB2 GABRG3 GABRR2 GALNT10 GALR1 GAP43 GATA3 GCFC2 GDAP1 GOLGA8A GOLIM4 GPC6 GPR158 GPR6 GRIA1 GRM7 GRM8 GSG1L2 GTF2F2 GUCY1A1 HDAC4 HDAC9 HDLBP HPCAL4 HRH1 HS3ST3A1 HS3ST4 HTR2C HUWE1 ICA1 IL12RB2 ING1 IQSEC1 IQSEC2 ITGA4 ITGB1 ITIH5 ITSN1 JADE1 KALRN KCNIP1 KCNJ12 KCTD1 KIAA1549L KIF6 KLF12 KLF13 KLF6 KLHL28 LAMA2 LARGE1 LMO1 LOC100533997 LOC102723475 LRATD1 LRMDA LRP1B LRP8 LRRC4C LTBP1 MACROD2 MAGI1 MAGI2 MAPRE2 MARVELD1 MDFIC ME1 MED12L MED27 MEGF6 MEIS2 MFSD1 MICALL2 MOB3B MR1 MRRF MTPN MUC12 MYC MYLIP MYOM2 MZT1 NALF2 NEGR1 NFILZ NME4 NNT NPIPA8 NRBF2 NRCAM NSMCE2 NTRK2 OBSL1 OPN1MW OR11H2 OR52H1 PACS2 PALLD PARD6G PAX5 PBX1 PCDH15 PCDH9 PCSK7 PDE4D PDE6C PDE9A PHACTR1 PIP5K1B PLPP4 PLPPR5 PNMA6F PNPLA4 PODXL POLR2F POTEJ PPL PPP2R2A PPP2R2C PPP2R2D PRDM16 PRDM9 PRKCB PRKD1 PRKG1 PRR5L PTCHD4 PTPRM PTPRN2 PYROXD2 RAB12 RALYL RAPGEF5 RBFOX1 RBM20 RECK RERE REX1BD RFTN1 RNF217 RXFP2 RXRA RYR2 SALL3 SCARB1 SCNN1B SDCCAG8 SEMA3C SEMA6D SGK1 SGSM1 SHB SIMC1 SLAMF1 SLC25A26 SLC25A5 SLC2A10 SLC35F5 SLC38A8 SLC6A14 SLC8A1 SLCO3A1 SLIT1 SLIT2 SMG9 SNTG2 SNX13 SORCS2 SOX11 SOX5 SOX6 SP100 SP4 SPAG11A SPANXN1 SPINT2 SPTBN4 SPTLC3 SRBD1 SRGAP1 ST18 STEAP3 STK33 STRA8 SYT14 TAFA5 TAOK3 TBCK TENM1 TENM3 TET3 TEX29 TGFBR2 THAP12 THBS2 THOC2 TLE1 TMEM108 TMEM215 TMEM45A TMTC2 TOGARAM2 TPD52 TPTE TRIM2 TRIM68 TRIML1 TRPC4 TRPM3 TSHZ1 TSHZ3 UBE2F UNCX USP51 VCX WASHC2C WWC3 XYLT1 YTHDC2 YWHAQ ZBTB7C ZC3H12C ZC3H13 ZDHHC14 ZDHHC21 ZMYND11 ZNF431 ZNF536 ZNF596 ZNF600 ZNF658 ZNF716 ZNF722 ZNF765-ZNF761 ZNRF3
Column: ALZ-21-e70898-s002.xlsx-Table_3-Unnamed_7

Genes (120): ABCC4 ACTR3B ADGRL2 ADGRL4 ANKRD30A APBA1 ARL15 ARL4C ART4 ATP9A BANK1 BTNL8 CACNA2D3 CAND1 CBX8 CCDC171 CD109 CELSR1 CFTR CLEC16A CLVS1 CPEB1 CSF1R CWH43 CYLC1 DACH1 DACT1 DHRS4 DLC1 DMD DNAJC11 EBP EFHD1 ENPEP EPHB3 ERBB4 ERO1A FAAH FABP7 FOCAD FOXK2 FSCN1 FSD1 GLA GNA14 GPR50 HCN1 HCN4 IBSP IL1RAPL2 KIF26B KREMEN1 LAMP2 LDLRAD4 LMTK1 MACROD2 MAPK1 MED13L MGAT5 MYOZ2 NCBP1 NEU2 NKAIN2 NSUN4 NTSR1 OLIG3 PARD3B PBX1 PCMTD1 PCSK6 PDLIM5 PKHD1 PLPP2 PNOC POTEJ PRDM11 PRDM16 PRKCA PRKG1 PROX1 PRR5 PSD3 PYROXD2 RBM46 RESF1 RIPPLY3 RNASE4 RWDD4 SAMD12 SEC23IP SEL1L SLC35F1 SLC38A11 SNX29 SORBS1 SPMAP2 SPMIP7 SV2B SYNDIG1 TBL1X TENM1 TENM4 TESC TLE1 TMCC3 TMEFF2 TMEM209 TMEM33 TMEM47 TMTC2 TP53TG3 TPSB2 TRAPPC9 TRIM66 TRPS1 UBE3C UMAD1 VWF WASHC2A ZNF346
Column: ALZ-21-e70898-s002.xlsx-Table_4-Unnamed_7

Genes (418): ABCA13 ABHD2 ABHD5 ABLIM2 ABLIM3 ABR ACACB ACAP2 ACER2 ACTL6A ACTL7B ADAMTS7 ADCY8 ADRA1B AGAP1 AGBL4 AGPAT4 AGXT2 AKAP4 AKAP6 ALK AMER1 AMIGO2 ANKS4B ANO4 AQP12B ARAP3 ARHGAP28 ARID1B ARL17B ARL6IP6 ASTN2 ATP10B ATP2B2 ATP5PO AUTS2 BAK1 BCL3 BEND4 BMF BTBD3 BTF3 C6orf118 CACNA1D CACNA2D1 CADM1 CADPS CAMKK1 CASK CASZ1 CBX7 CCDC197 CCDC60 CCL20 CCNL1 CCR4 CD2AP CDC40 CDCP1 CDH18 CDH4 CDH9 CELF2 CEP152 CERS4 CFAP77 CFI CGAS CHL1 CLDN14 CLEC7A CLSTN2 CNDP1 CNGA3 CNPY1 CNTN4 CNTNAP2 CNTNAP5 COCH COL22A1 COMMD10 COMMD7 COQ8A CPAMD8 CPSF6 CRB1 CRBN CREB1 CRTAC1 CTNNA2 CWH43 CXCL12 CXorf38 DAB1 DACH2 DBN1 DCDC2C DEFB107A DGKH DIPK2A DLGAP1 DNAJC5B DNAL4 DOCK11 DOCK2 DOCK8 DOK5 DPP6 DRD1 DRD2 DSP DUSP22 EDA EEF2KMT EFNB1 EGLN3 EIF2AK4 ELAC2 ELAVL2 ELOVL6 ERAP1 ERI1 ETV1 ETV6 ETV7 EYA1 F13A1 FAAH FADS2 FAM120C FAM163A FAM184A FARP1 FAT2 FCER2 FCGBP FCRL6 FGF12 FGF20 FHIT FHL5 FLI1 FOXD4L1 FOXD4L3 FOXK1 FRG2 FRMPD2 FRMPD4 FSTL5 FUT9 GAL3ST3 GALNT17 GALR1 GAS7 GATB GDPD4 GLA GLB1 GLDN GMDS GNA14 GNPDA2 GPBP1 GRIA3 GRID2 GRIN2A GRIN2B GRK5 GRM7 GRPR GTF2A1L GUCA1A GYPA GYPC HACD3 HHAT HIBADH HMGB1 HMHB1 HNRNPU HRH4 IGF1R IGSF1 IL1RAP IL1RAPL1 IMMP2L ING1 INO80D INPP4B IQSEC1 IRX1 ITSN1 JARID2 KBTBD11 KCNA10 KCNF1 KCNG3 KCNIP1 KCNJ2 KCNMA1 KCNQ5 KCNS2 KDM4C KHDRBS2 KIAA0040 KIF4B KIR3DL2 KIT KLHL13 L3MBTL4 LARP4B LDB2 LDLRAD4 LDOC1 LEP LINGO2 LIPK LPP LRP1 LRP3 LRRC25 LRRC4B LRRC74A LRRC75A LSM14B MACROD2 MAGEB16 MAGEB5 MAGI2 MAML2 MAN1A2 MAP3K7 MARCHF11 MATN2 MCM4 MECOM MED13L METTL4 MFSD2B MGST2 MINAR1 MINDY4B MME MPP7 MRPL17 MSL3 MSMO1 MST1 MT1HL1 MTHFD1L MTOR MTUS2 MYLIP MYOM2 NBL1 NBPF20 NCKAP5 NCMAP NCOA1 NDN NEDD4L NELL1 NFIA NFIL3 NLGN4X NOS1AP NPIPA8 NRG3 NWD2 NXPH1 OPCML OR6C68 OTOS PACRG PARP1 PDE10A PDE11A PEAK1 PFDN4 PID1 PIEZO2 PITPNC1 PKHD1L1 PKNOX2 PLA2G4C PLAC9 PLCB1 PLCB4 POFUT2 POP1 POU2F3 PPFIBP2 PRAMEF8 PRCC PRDM1 PRDM16 PRKAG2 PRKAR1B PRKCE PRMT8 PSG5 PTCHD1 PTER PTK2 PTPN5 PTPRD PTPRE PTPRO PTPRZ1 PXDC1 PYROXD2 QRFPR RAB11FIP4 RAMP1 RAPGEF4 RASL11A RBFOX1 RBFOX3 RIBC2 RNASE9 RNF175 ROBO1 RPRD1B RPS21 RRAGC RSL24D1 RSPH1 RSPH10B RSPO4 RTL4 RXRA RYR3 SAV1 SCARB1 SCN3A SEC11C SEMA3E SEMA4D SERPINF2 SHISA6 SLC12A8 SLC13A1 SLC22A2 SLC2A7 SLC44A1 SLC47A1 SLC66A2 SLC6A1 SLC8A1 SLC9A9 SLCO5A1 SLIT3 SLITRK2 SOD2 SOX5 SPAG11A SPANXN4 SPP1 SPP2 SPSB1 SRC SRGAP3 ST18 SYT14 SYT3 SYT9 TAMM41 TCEA2 TCIM TEAD1 TENM4 TFAP2A THSD7B TMEM132B TMEM150C TMEM154 TMEM164 TMEM181 TMEM47 TNC TNK2 TNRC6A TOX TPSD1 TRABD2B TRIM9 TRPV3 TTC7A TXNRD1 UBASH3B UBE3C UBE4B UMODL1 UNC5B USH1G VAPA VCX VIL1 VIP VNN1 VPREB1 WASHC5 WWC1 YWHAQ ZBBX ZBTB10 ZBTB20 ZC3H13 ZEB2 ZMYM3 ZNF207 ZNF385D ZNF562 ZNF616 ZNF626 ZNF705B ZNF888 ZNF90
Column: ALZ-21-e70898-s002.xlsx-Table_5-Unnamed_7

Genes (434): AADAT AASS ABRACL ACACB ACKR1 ACTA2 ACTL7B ACTR3B ACTRT1 ACVR1 ACVR1B ADAMTS3 ADAMTS5 ADGRD1 ADGRG6 AFF2 AGPAT4 ALCAM ALOXE3 ALS2CL ANAPC4 ANGPT1 ANO2 ATP1B4 ATP8A2 ATXN1 B3GALT1 B3GNT2 BCAT1 BCOR BCR BRWD3 C12orf75 CACNA1C CACNB2 CACNG7 CADM2 CADPS CALML3 CAMK2A CASQ2 CAST CASZ1 CBLB CCDC102B CD7 CDC14A CDC14C CDC42BPB CDH11 CDH13 CDH18 CDH9 CDK14 CDK19 CEBPA CECR2 CELF2 CFAP54 CFI CHRNA7 CIITA CIT CLRN3 CLVS2 CMYA5 CNGA4 CNRIP1 CNTNAP3 CNTNAP5 CPB1 CPHXL CRYBG3 CSF2RB CSMD1 CTAGE1 CTNNA2 CTNND2 CTSB CUBN CWC22 CWH43 CXCL13 CXorf51B CYLC1 DAB1 DACH2 DAPP1 DCAF4L2 DCLK2 DCP1B DDX18 DEFA5 DEFA6 DEFB107B DEFB125 DEFB131A DERL1 DGKB DHRS4 DIAPH2 DIO3 DLG2 DLGAP2 DMRT2 DPYSL5 DRC9 DRD5 DYRK2 ECT2L EDN3 EEPD1 EFNA5 EIF4E2 ELMO1 ENAH EPB41L4A EPHA6 ERBB4 ERMN ETV6 EXOC6B EYS F5 FAM133A FAM204A FAM86B2 FARS2 FAT4 FATE1 FBRSL1 FBXL17 FBXW11 FGD2 FGF12 FGFR2 FGGY FHDC1 FIBIN FLI1 FMN1 FNDC7 FOSL2 FOXK1 FOXO6 FRMD3 FSTL4 FYB2 GABBR2 GABRB1 GCFC2 GCNA GDA GJA8 GJA9 GPC5 GPR173 GPRIN3 GRM4 GYPC H6PD HHIPL2 HLA-A HLA-DQA2 HPF1 HS3ST4 HSPA12A HTR4 IFI16 IGFBP3 IL22 INSR IQCF6 ISOC1 KCNH5 KCNH7 KCNK10 KCNQ3 KCNT1 KDM5B KDSR KHDRBS3 KIAA0232 KIAA1217 KIAA1755 KIT KLF4 KLF5 KLHL29 KRABD4 LCE5A LDB2 LHFPL6 LMO1 LNPK LOC102724159 LPAR1 LRP11 LRRFIP1 LRRK1 LUZP2 MACROD2 MAF MAGEC1 MAGI1 MAML3 MAP3K5 MATN1 MCHR1 MCUB METAP1D MEX3B MICAL2 MIIP MMP16 MOCOS MOXD1 MRC2 MREG MSN MTUS2 MUC22 MUSK MYBPC1 MYLK3 MYO16 MYO1D MYT1 NANOS1 NAP1L1 NARF NCKAP5 NEDD1 NEFL NEK6 NELL2 NFIA NFILZ NID2 NLGN1 NOTCH2 NOVA1 NPAS3 NPIPA8 NR2F2 NR4A2 NRG3 NTF3 NTNG1 NUTM2D NXPH1 OAS1 OAT OLFM4 OPCML OPTC OR2G2 OR4E1 OR4M1 OR5B21 OVOL1 P2RY10 P2RY2 PAK5 PAPPA PATJ PAX3 PBX1 PCMT1 PDE3A PDLIM5 PDPN PDZD2 PHACTR3 PHLPP1 PIK3CG PIK3R5 PITRM1 PLCG2 PLEKHG2 PLXDC2 PML PNMA6F PNPLA4 PNPLA5 POF1B POTEA PRAMEF19 PRAMEF6 PREX2 PRF1 PRKCB PRKG1 PRKN PRPF8 PRPS1L1 PTCHD3 PTDSS1 PTGER3 PTPRO RAB31 RABGAP1 RAD51B RALGAPA2 RALYL RASGEF1B RBFOX1 RBFOX3 RBM20 RBM24 RBMS3 RDH13 RELB RELN RGS17 RGS20 RIMBP2 RND3 RNF32 RNLS ROR1 RORA RPGRIP1 RRM1 RSPO4 RUNX2 RUVBL2 SAMD12 SAMM50 SCEL SCIN SCN3B SEMA3A SERINC5 SGSM1 SHLD1 SLC10A6 SLC13A2 SLC16A14 SLC25A37 SLC25A5 SLC35F3 SLC44A5 SLC6A15 SLC6A18 SLC6A2 SLC8A1 SLIT3 SMARCA1 SMOC1 SMOC2 SMYD2 SNX4 SORBS2 SORCS2 SOX13 SPANXC SPANXN1 SPATA13 SPMIP1 SPRY1 SPSB1 SPTBN4 SRP19 ST3GAL1 STIM2 STK35 SULF1 SUSD1 SWAP70 SYCE2 SYN3 SYT14 SYT9 TACC1 TACR3 TAF7 TARP TBC1D3K TBL1X TCF7L1 TDRD3 TEAD1 TEKT5 TENM1 TENM3 TENM4 TET2 TFAP2C TGM6 THSD7A TJP1 TMEFF2 TMEM132B TMEM135 TMEM150B TNFRSF11B TNFSF9 TPSB2 TPTE TRAF7 TRIM2 TRIM58 TRIM62 TRPM1 TRPM3 TSLIG2 TTC34 TTLL9 TUBB8 TVP23C-CDRT4 TXLNB USH2A UTRN VAPA VCL VTI1A WASHC1 WASHC2C WFDC2 WHRN WSCD1 WWC3 XIAP XYLT1 YTHDF2 YTHDF3 YWHAE YWHAQ ZDHHC15 ZNF536 ZNF595 ZNF718 ZWINT
Column: ALZ-21-e70898-s002.xlsx-Table_6-Unnamed_7

Genes (1213): AASS ABCA4 ABCA7 ABCB11 ABHD13 ABHD5 ABL2 ABLIM1 ABRACL ABTB2 ABTB3 ACAN ACER1 ACER2 ACO1 ACSL3 ACSS3 ACTL8 ACTR3B ACTR5 ACTRT1 ACVR1B ACVR2A ADA2 ADAMTS14 ADAMTS17 ADAMTS18 ADAMTS2 ADAP1 ADCY10 ADCY3 ADGRB1 ADGRE2 ADGRE5 ADGRL2 ADRA2C AFAP1L2 AFG2A AGAP1 AGBL1 AGTPBP1 AGTR2 AGXT2 AJAP1 AK4 AK7 AKAP6 AKNAD1 AKR1C2 AKR1E2 ALCAM ALDH1B1 ALDH1L1 ALK ALOX12B ANAPC4 ANGPT1 ANK3 ANKH ANKMY1 ANKMY2 ANKRD22 ANKRD28 ANKRD30B ANKRD36B ANKRD46 ANKRD7 ANO1 ANTXR2 APBB1IP APOL1 APOL6 AQP12A ARFGEF3 ARG1 ARHGAP15 ARHGAP18 ARHGEF18 ARID1B ARID5B ARL5C ART1 ASAH2 ASAP1 ASAP2 ASB13 ASB3 ASB5 ASB7 ASIC2 ASTN1 ASXL3 ATF7IP ATIC ATP11C ATP1A4 ATP1B4 ATP4A ATP5PB ATP6V0A4 ATP6V1C1 ATP8A1 ATP8A2 ATP8B1 ATP8B3 ATP9B ATXN1 AXIN2 AZU1 B3GNT2 B4GALT7 BACE2 BAK1 BCAR3 BCAS3 BCAT1 BCAT2 BCKDHB BCL11B BCOR BCR BEST3 BGN BICRAL BMERB1 BMP2 BMP7 BMPER BNC1 BRINP1 BRINP2 BRINP3 BTBD2 C10orf90 C14orf132 C16orf82 C1orf105 C1orf141 C2CD4C C2orf80 C3 C3orf80 C5orf47 C5orf63 C6orf118 C7orf25 C8B C8orf34 C9 CA5A CACNA1A CACNA2D3 CACNB2 CACNG6 CADM2 CADPS CAMK1D CAMK2A CAMK2B CAMTA1 CAP2 CAPN13 CARTPT CAST CASTOR2 CASZ1 CAVIN4 CBLB CCDC102B CCDC182 CCDC187 CCDC47 CCDC71L CCDC85C CCDC91 CCND2 CCNG2 CCSER1 CCT8L2 CCZ1B CD163 CD1A CD247 CD55 CD8B2 CDC14A CDC42EP3 CDC42EP4 CDCA7 CDCA7L CDH11 CDH18 CDH2 CDH20 CDH4 CDH6 CDH9 CDIN1 CDK15 CDK18 CDKAL1 CDRT15L2 CELA3A CELF2 CELF4 CENPN CEP135 CEP162 CERS6 CFAP299 CFAP46 CFAP77 CFAP92 CFD CGB5 CGB8 CHFR CHMP4B CHMP4C CHMP7 CHN2 CHODL CHRM3 CHRNB2 CHST11 CIITA CIMAP2 CIMIP4 CIROZ CIT CITED4 CLCA1 CLEC19A CLEC4F CLPTM1L CLTRN CMIP CMTM8 CNGA2 CNRIP1 CNTLN CNTNAP2 CNTNAP3 CNTNAP3B CNTNAP5 COCH COG5 COG6 COL22A1 COL4A2 COL4A6 COL9A2 COLEC11 COLEC12 COP1 COTL1 COX4I1 CPD CPLX1 CPLX2 CPS1 CPXCR1 CRACD CRACR2A CRBN CRHR1 CRLS1 CRX CRYBG1 CSGALNACT1 CSMD1 CSMD2 CTAGE1 CTDP1 CTNNA2 CTNND2 CTSC CWC22 CWC25 CWH43 CXorf51B CXorf58 CYB5B CYP26B1 CYP2S1 CYP4F3 CYRIA DAB1 DAB2IP DACH2 DCAF12L1 DCAF12L2 DCAF4L2 DCHS2 DCLK2 DCLRE1C DCP1B DCTD DDX18 DEFB130A DEFB4B DENND1A DENND3 DGKB DGKH DHCR24 DHRS3 DHX37 DIAPH2 DISP1 DLG2 DLGAP2 DLGAP4 DMAC1 DMBX1 DMD DMGDH DMRT2 DNAH2 DNAH7 DNAH9 DNAJC12 DNAJC15 DNAL4 DNM3 DOCK4 DOK5 DPP6 DSCAML1 DUSP16 DUSP23 DUSP26 DYSF E2F3 EBF2 ECT2L EDA EDA2R EDIL3 EDN3 EDNRA EEPD1 EFHC2 EFNA5 EGFL6 EIF2A EIF2AK4 ELAC2 ELAVL2 ELOF1 EMSY EN2 ENPP6 EPHA4 EPHB1 EPO ERAP2 ERBB4 ESR1 ESRRB ETS2 ETV1 EXOC1 EXOC2 EXOC8 EYA1 EYA3 EYS F13A1 F5 FAM180A FAM181B FAM204A FAM20B FAM234B FAM241A FAM3C FAM50B FAM76B FAM9B FAR1 FARP1 FASTKD4 FAT1 FBH1 FBLN1 FBP1 FBRSL1 FBXL17 FBXO15 FER1L6 FGF14 FGF18 FGF20 FGFR2 FHIP2A FHIT FHL1 FIP1L1 FLI1 FLT1 FLT3 FLVCR1 FMN1 FNBP1L FOCAD FOSL2 FOXF1 FOXF2 FOXK1 FOXN3 FRG2B FRMD4A FRMPD1 FRMPD4 FRRS1 FRS2 FRY FSHR FSTL5 FTHL17 FYN GABRA3 GABRB3 GABRG1 GAD1 GALNT15 GARIN4 GATB GCOM1 GDA GDF3 GDPD1 GHR GJA1 GJA9 GLB1 GLCCI1 GLDC GLIS3 GLP1R GLP2R GLRX3 GLUD2 GM2A GMDS GMEB1 GMEB2 GMNC GNA14 GOLGA6L22 GOLGA8A GOLGA8M GOSR2 GOT2 GPC6 GPR149 GPR158 GPR37L1 GPR50 GRAMD1B GREM2 GRIA3 GRIK2 GRIN2A GRM7 GRP GRTP1 GSG1L GTF2H1 GYG2 HACE1 HAPSTR1 HAS2 HCN1 HCN4 HDAC4 HDX HEATR4 HEATR6 HECTD4 HECW2 HES3 HHIPL2 HIPK1 HIVEP3 HLA-DQA2 HLA-DQB1 HLCS HMCN1 HMGB3 HNF4G HNRNPUL1 HPN HPX HRH2 HRH3 HS3ST2 HS3ST3B1 HS3ST4 HSH2D HSPA12B HTATIP2 HTR1A HTR1F HTR2A HTR3A HTR4 HTRA1 HUNK IBA57 IDS IER2 IFI16 IKZF1 IL15 IL15RA IL19 IL1RAP IL20RB IL33 IL5RA IMMP2L INHBA INO80D INSR INTS9 INTU IQSEC1 IRX1 IRX6 ITGA6 ITGA8 ITIH6 ITPR1 IYD JAKMIP2 JAKMIP3 JARID2 JMJD1C JPH2 JPH3 KANK4 KAT14 KAZN KBTBD11 KCNA1 KCNA5 KCNAB1 KCND3 KCNH7 KCNH8 KCNJ12 KCNJ18 KCNJ3 KCNQ1 KCNQ5 KCTD8 KHDRBS3 KIAA0513 KIAA1217 KIF12 KIF1A KIF26B KIF4B KIRREL3 KLF12 KLF5 KLHL1 KLHL15 KLHL32 KLHL4 KMT2C KMT5C KRT3 KRT4 KRTAP11-1 KSR2 LAIR1 LARP1 LCA5 LDLRAD3 LDLRAD4 LGR6 LHFPL6 LILRA6 LINGO2 LIPJ LMLN LMNTD1 LMO2 LNPK LOC102724159 LONP1 LPAR1 LPP LRBA LRFN5 LRIG3 LRMDA LRP1B LRRC18 LRRC30 LRRC3B LRRC49 LRRC55 LRRC59 LRRC72 LRRC8D LRRFIP1 LTBP1 LUC7L3 LZTS1 MACROD2 MAFB MAGEC1 MAGEC2 MAGI1 MAGI2 MALRD1 MAML3 MAP2K3 MAP3K7 MAP3K8 MAP7D2 MAPK10 MAPK4 MAPK9 MBD3L5 MBIP MBOAT1 MBP MCHR2 MCTP1 MCTP2 MCUB MDFIC2 MED12L MED13L MELK MFHAS1 MFSD2A MGMT MGST1 MGST3 MID2 MKNK2 MLLT3 MME MMP14 MMP16 MN1 MND1 MPP3 MPPE1 MRAP MRC1 MRC2 MREG MRLN MRPL17 MSR1 MSX2 MTHFD1L MTM1 MTMR7 MTUS2 MUC16 MUC4 MUC5B MUSK MYBBP1A MYEOV MYF5 MYO10 MYO16 MYO1D MYPN MYT1L NAA35 NAAA NAALADL2 NALF1 NALF2 NANOS1 NAT2 NAV2 NBEA NBPF15 NCAM1 NCAM2 NCAPH2 NCBP3 NCKAP5 NCOA1 NDRG1 NDRG3 NDRG4 NDST3 NEBL NECTIN2 NEDD4L NEFL NEGR1 NEIL2 NELL1 NFKBIZ NHERF2 NHLRC2 NID1 NIN NKAIN2 NKX6-1 NLGN4X NLRP11 NLRP12 NMT2 NOTCH1 NOTCH2 NPFFR1 NPIPA8 NPR3 NPS NPTX1 NPY NR5A1 NRAP NRG1 NRG3 NRN1 NRP1 NSUN3 NTN1 NTNG1 NUCB1 NUP210 NWD2 NXN NYAP2 NYX OCA2 OCM ODF1 OLFM3 ONECUT2 OPCML OPRK1 OR11H4 OR1J1 OR1J2 OR2G2 OR2Z1 OR4E1 OR51B5 OR51E1 OR5A1 OR5A2 OR5B21 OR5K3 OR6X1 OR9Q2 OSBP2 OSBPL10 OTOF OXR1 P2RX3 PABPN1L PAGE1 PALLD PALM PAMR1 PAPPA PARD3 PATJ PAX5 PAX7 PCARE PCCA PCDH11X PCDH15 PCDH19 PCGF3 PCLO PCP4 PCP4L1 PCSK5 PCSK6 PDCD2 PDCD6IP PDE3A PDE4B PDGFD PDGFRA PDK1 PDS5B PDZD2 PELI2 PEX10 PFKFB3 PFKFB4 PFKP PGLYRP2 PHACTR3 PHEX PHF21B PHOSPHO2-KLHL23 PHYH PIK3CG PIK3R5 PITRM1 PKP2 PLA2G4C PLA2G5 PLAC9 PLCB4 PLCG2 PLD5 PLPP4 PLSCR4 PLXNA2 PLXNA4 PNLIP PNMA6E PNPLA1 PNPLA4 PNPLA5 POF1B POLQ POLR2J POP4 POTEB3 POTEH POU3F4 POU6F1 PPARA PPARG PPARGC1A PPFIBP2 PPIAL4A PPM1H PPM1L PPP1R21 PPP2R2B PPP2R2C PPP4R3A PRAMEF10 PRAMEF19 PRAMEF25 PRAMEF26 PRB4 PRDM1 PRDM6 PRDX4 PRF1 PRIMA1 PRKAG2 PRKCB PRKD1 PRKG1 PRKN PROKR1 PRP4K PRPF31 PRPS1L1 PRR16 PRTFDC1 PSD3 PTGDR PTGFR PTPN14 PTPRD PTPRE PTPRM PTPRN2 PUS7 PXDNL PXYLP1 RAB11FIP3 RAB12 RAB31 RAB38 RAB7A RABGAP1L RAD51B RALYL RAPH1 RBFOX1 RBFOX3 RBM47 RBMS3 RELL1 RFC3 RGN RGS2 RGS21 RGS7 RHD RHOB RHOXF2 RIMBP2 RIPOR2 RNF125 ROBO2 RPH3AL RPP40 RPRD1B RPS6KA3 RPS6KC1 RPSA2 RRAGB RSPH10B RTL6 RTN3 RUBCN RUNX2 RUVBL2 RWDD4 RYR3 SALL2 SALL3 SAMD5 SAMSN1 SASH1 SBDS SCARA5 SCN1B SCUBE2 SDC3 SDHAF3 SDK1 SELP SEM1 SEMA5A SEMA5B SEMA6A SEPTIN11 SEPTIN9 SERINC5 SERP2 SERTM1 SESN3 SESTD1 SETD3 SEZ6 SFSWAP SFT2D2 SGCD SGCG SGCZ SGPP2 SH3BGRL SH3BP2 SH3GL2 SH3KBP1 SHANK2 SHISA6 SHISA9 SHISAL1 SIDT1 SIX3 SLAIN1 SLC10A2 SLC14A2 SLC15A1 SLC1A1 SLC25A37 SLC25A5 SLC35C1 SLC35F1 SLC37A3 SLC39A11 SLC40A1 SLC46A1 SLC4A4 SLC51B SLC6A15 SLC6A18 SLC7A2 SLC7A7 SLC9A7 SLCO1A2 SLCO3A1 SLCO4A1 SLIT3 SLITRK1 SLITRK2 SLITRK6 SMARCA1 SMC3 SMIM10L2B SMIM28 SMIM31 SMYD2 SNAP25 SNPH SNTB1 SNTN SNX16 SNX25 SNX29 SNX5 SNX9 SORCS2 SOX5 SP3 SPAG16 SPANXD SPANXN1 SPANXN3 SPANXN4 SPDYE16 SPMIP7 SPRY1 SPTSSA SRGAP2C SRL SRP19 SRSF8 SSC5D SSUH2 SSX3 ST14 ST3GAL1 STAB2 STAC STARD13 STAU2 STK31 STUM STX11 STYXL1 SULF2 SUSD1 SVEP1 SYNE3 SYT1 SYT2 TAB2 TACC2 TACR3 TAFA2 TAFA5 TANK TARP TAS2R1 TBATA TBC1D20 TBCEL-TECTA TBCK TBL1X TBL1XR1 TBXAS1 TCAF2 TCERG1L TCF20 TCF7 TCF7L2 TEKT5 TENM1 TENM2 TENM3 TENM4 TET2 TEX13C TEX13D TFRC TG TGIF2LX THBS2 THOC2 THSD4 THSD7A THSD7B TIFA TJP1 TLE4 TLN2 TMCC1 TMCC3 TMCO5A TMEM117 TMEM132B TMEM132C TMEM132D TMEM150B TMEM184C TMEM215 TMEM229B TMEM230 TMEM45B TMEM51 TMEM61 TMPRSS11E TMPRSS15 TMPRSS2 TMPRSS7 TNIK TOX TPK1 TPO TPPP TPRG1 TPRG1L TREML2 TRERF1 TRIB1 TRIM24 TRIM29 TRIM49 TRIO TRPC4AP TRPC5 TRPM3 TRPM8 TRPS1 TSC22D2 TSKS TSLIG2 TSPAN5 TSPO TTC28 TTC39C TTC9 TTF2 TTPAL TUBA1C TUBB4A TXNRD2 TYRP1 TYW3 UBE2H UBN2 UBXN2B UNC13B UNC5D UNCX USH2A USP12 USP26 USP35 UST UTRN UVRAG VAV2 VCAN VCL VCX3A VDR VGLL4 VIT VSTM1 VSX2 VWA5A WASHC1 WDR59 WDR75 WFDC2 WIPF1 WLS WNT1 WNT5A WSCD1 WWOX WWTR1 XDH XIAP XKR4 XYLT1 YTHDF2 YWHAZ ZBTB10 ZBTB20 ZC3H18 ZC3H3 ZC4H2 ZDHHC14 ZDHHC15 ZDHHC21 ZFHX3 ZFP36L2 ZFR ZFX ZIC3 ZMAT4 ZNF100 ZNF124 ZNF141 ZNF195 ZNF219 ZNF320 ZNF324B ZNF331 ZNF362 ZNF423 ZNF534 ZNF536 ZNF558 ZNF616 ZNF618 ZNF624 ZNF658 ZNF667 ZNF675 ZNF717 ZNF729 ZNF749 ZNF764 ZNF778 ZNF804B ZNF835 ZNRF3 ZSCAN5A ZWINT
Column: ALZ-21-e70898-s002.xlsx-Table_7-Unnamed_7

Paper: PMC12617352 (part 1 of 2)
